Paper: PMC9294256
Source: Rummagene, which extracts columns of genes from supplementary tables. Genes are given as human symbols even where the study used another organism, and not in the table's order.

Column: mmc1.docx-1-Name
Caption: Multimedia component 1
Genes (21): ATP7B, THY1, CDK4, SNAI2, SLC2A1, SERPINA1, APOA1, OCLN, NANOG, TCEAL1, KRT7, ALB, TTR, FN1, L1CAM, VIM, CLDN1, GAPDH, POU5F1, TF, SOX2
